Paper: PMC9790705
Gene lists read by software from the paper's tables and supplementary files (Rummagene). Names were converted to human gene symbols, whatever the organism studied; row order is not kept.

Column: CYTO-101-835.nxml--Blue
Caption: design a 34‐color panel for broad human immunophenotyping by incorporating six novel reagents along **2**  Thirty‐four‐color flow cytometry panel for broad immunophenotyping in human. Six novel antibody‐conjugated fluorochromes were combined with 28 commercially available antibody reagents—13 channels for violet laser, 13 channels for blue laser, and eight channels for red laser. Novel in‐house antibody‐conjugated fluorochromes are noted with asterisksAntibodyCD33CD22CD57CD138CD28CD14CD27CCR3CD127CD123CXCR5CD56CD45RA
Genes (12): B3GAT1, CCR3, CD14, CD22, CD27, CD28, CD33, CXCR5, IL3RA, IL7R, NCAM1, SDC1
